Paper: PMC5828187
Source: Rummagene, which extracts columns of genes from supplementary tables. Genes are given as human symbols even where the study used another organism, and not in the table's order.

Column: oncotarget-09-10510-s006.xlsx-Supplementary_Table_S11-Unnamed_2
Caption: ALDH1A3 [28], we found that only 10 probe sets (7 genes; Figure 1C and **Supplementary Table 5**)
Genes (11): GRB10, ZBTB16, RND3, SLC2A12, BID, UGT2B17, ANTXR1, AR, ZBTB10, DDC, ALDH1A3

Column: oncotarget-09-10510-s009.xlsx-Supplementary_Table_S14-Unnamed_2
Caption: of amplification of the Xq11.22-q21.33 locus (Figure 2B), a region encoding 263 probe sets (**Supplementary Table 8**)
Genes (100): ZNF711, PGK1, ITM2A, EDA2R, MAGEE2, KLHL4, P2RY10, AMER1, GPR174, BRWD3, MTMR8, TEX11, NONO, RTL3, CYLC1, ZC4H2, PABPC1L2B, ATP7A, NEXMIF, AR, PBDC1, FAM133A, APOOL, DIAPH2, TAF1, P2RY4, POF1B, NAP1L3, ZC3H12B, PHKA1, HEPH, POU3F4, SNX12, PABPC5, FGF16, TAF9B, PIN4, IGBP1, ZDHHC15, SLC7A3, CDX4, COX7B, PJA1, AWAT1, ABCB7, OGT, OPHN1, YIPF6, CXCR3, EFNB1, ITGB1BP2, RPS4X, MAGT1, MED12, ZMYM3, PDZD11, SH3BGRL, DACH2, RLIM, MSN, TENT5D, UPRT, GDPD2, CYSLTR1, IL2RG, HDX, DLG3, SLC16A2, ARR3, RPS6KA6, HMGN5, GCNA, NAP1L2, ATRX, FOXO4, CPXCR1, LAS1L, ERCC6L, NLGN3, RPA4, NHSL2, VSIG4, CXorf65, CITED1, ZCCHC13, ASB12, SET, LPAR4, CHM, RTL5, PCDH11X, CHIC1, NALF2, MAGEE1, STARD8, EDA, KIF4A, GJB1, HDAC8, TBX22

Column: oncotarget-09-10510-s002.xlsx-Supplementary_Table_S7-Unnamed_2
Caption: 274 probe sets were increased and decreased, respectively, in LNCaP-SF cells (Figure 1C and **Supplementary Tables 1**)
Genes (172): HTRA1, C1orf116, FOXN2, RND3, COBLL1, GRB14, OGT, MME, GPD1L, NEXMIF, ZBTB10, EPHX4, NEDD4L, NAP1L2, RPS6KA6, EPS8L2, ALDH1A3, APOOL, ZNF91, MYO1B, IGBP1, MAGT1, NGEF, SMOC2, GRHL2, OTULINL, PFKFB3, PHKA1, UGT8, NR2C1, GUCY1A2, HMGN5, IRX3, RAB31, EPPK1, FUCA2, NEFL, TSC2, NAP1L3, TBPL1, MAGEA4, THRB, RCN1, GPR37, LYPD8, SLC2A12, PPFIBP2, RLIM, SH3GLB1, CA12, NUMBL, TAF9B, DIAPH2, LHX2, HPGD, EPHA3, COX7B, SMARCD3, SGCE, ENAH, TUSC3, ZBTB16, BMP2, ATL3, PDXK, GNB4, EPHA6, HSPB8, ALDH3A2, DTX3L, LAPTM4B, FHL1, INSIG1, TNFSF15, ATF3, FRY, ABCC6, GCA, ABHD12, FLRT2, GPC6, ACOX2, ZNF385B, ISG15, SCD, SCAND1, GTSF1, GPR158, RUNDC3B, PTPRK, CITED2, HDAC8, BTG3, NDUFC2, DNAJB6, AR, USP31, ACSL1, ZNF12, GPR137B, UGT2B28, ABCB7, UGT2B15, LONRF1, TMEM260, CTSO, SLC19A2, PNMA2, IFITM3, HDGFL3, CD55, IGFBP2, UGT2B17, TIMP2, TNFRSF11B, S100A10, H2BC5, NRXN3, HTR2C, TMEM45A, SORL1, RHOU, AGPS, LPAR3, SMAD9, BHLHE41, DUSP2, COL6A1, PDZD11, EPHX2, TMOD2, SOX8, TMEM64, ADD3, NAV2, FAS, SMARCA2, FLVCR1, PDGFRL, MBOAT2, ANAPC5, LEF1, PDGFC, MED30, TMEFF2, GUCY1B1, MAGEE1, PARP9, ATP7A, ENO2, FBXO3, CHIC1, ODAM, CBLN2, SFXN3, KLHL28, LAMC1, RASSF3, SH3BGRL, NXF2, ZMYM6, LPIN1, VIM, TPD52L1, IGFBP3, EPHX1, ITPRID2, LMBR1, ATP1B1, MSN, NRP1, FERMT1

Column: oncotarget-09-10510-s003.xlsx-Supplementary_Table_S8-Unnamed_2
Caption: to grow in the absence of androgen, thus representing an effective model of CRPC [**2**]
Genes (174): GRB10, ZNF84, SPG7, SMAD5, MRPS10, AADAT, CD24, PIK3R3, UNK, ELOC, TTR, SSBP3, ALDH3B2, TBC1D4, MT1H, HNRNPH2, BCKDHB, GULP1, PGM3, VPS13B, FN1, SIPA1L2, DSC2, NETO1, MSL3, TP53I3, MT1X, CERT1, TMPO, CDKN1C, HGD, POGK, UTRN, MYO6, TSPAN6, EFHC2, EHF, GCNT2, GDAP1, PGRMC2, ST6GAL1, INO80D, S100P, BBS7, TOX3, CCNA2, AP1S2, ATG4A, EFNB2, STAM2, ITGA6, UBE3A, TTC29, MEF2A, YJU2, MIPEP, ZNF587, NIPSNAP3A, TUBA1A, TSACC, ZNF703, SMN1, ANXA5, ADAMTS1, NCAM2, TJP1, PIP4K2C, ZIC2, RIT2, IGF2R, ZNF358, TAF11, SSR1, RBBP7, SLC44A1, DR1, GALNT7, EXOSC9, PTP4A1, MXD4, ANKRD28, SLC25A29, ARSD, ALG13, KIAA1549, CTAG2, AUTS2, CCL20, GC, HK2, NR2F1, C9orf152, TULP4, REPS2, ZNF232, FDFT1, RAB25, ABCD4, MAD2L1, OSR2, CXADR, MAGEC2, BEND7, PRUNE2, PHACTR4, PLK4, FGFR1, BCHE, NIPBL, RAP2B, ALB, C6orf62, KAT5, JADE1, CCNG2, ZNF124, NAIP, NFKBIZ, GLA, PAX1, OTUD6B, MAPK1IP1L, SOCS2, DDC, ARHGEF26, ZNHIT3, SETMAR, MAP4K5, WDR20, BID, SOX4, ANTXR1, RPL7L1, OCIAD1, DMAC2L, ZNF670, PIAS1, PRXL2A, CTPS2, SERPINB6, HLA-A, ADPRHL1, NOX1, GPR161, ITGB1BP1, ANO10, EFCAB11, SPTLC3, SACS, PLCB4, ARHGEF10, HAUS2, GTPBP6, GCLM, MCTP2, EIF1AX, MARCKS, KLHL1, PCCA, DPP3, TNFRSF21, MZF1, E2F3, DNAJC12, NECTIN3, FGF13, BLTP1, NEU1, TFPI, RPS6KA3, SERPINI1, ZNF165, PHF3, LARP1B

Column: oncotarget-09-10510-s004.xlsx-Supplementary_Table_S9-Unnamed_2
Caption: and 33 probe sets were downregulated >2-fold following silencing of AR (Figure 1C and **Supplementary Tables 3**)
Genes (23): POLR2J2, CSMD1, RHOB, FDX1, DDC, IGFBP3, SEMA6A, TUG1, TIGD5, PITX1, OPRK1, RAP2C, ANTXR1, SEMA3C, IGFBP5, SMN1, STXBP5L, IL1RN, BID, GRB10, BAMBI, FOXQ1, ID3

Column: oncotarget-09-10510-s005.xlsx-Supplementary_Table_S10-Unnamed_2
Caption: confer the corresponding protein with constitutive activity. Compared with parental LNCaP cells, 236 and 27**4**
Genes (21): ABHD2, AR, KLK3, ZBTB16, RND3, SLC2A12, PLOD2, KLK15, UGT2B17, F2R, ALDH1A3, SAP30, DHRS2, ZBTB10, HMGCS1, BHLHE40, MAFF, KLK2, ATF3, HMMR, KLK4

Column: oncotarget-09-10510-s021.xlsx-Sheet1-Unnamed_52
Genes (2358): SLC39A4, NCKAP5, STX7, DCAF4L2, COL11A1, KYAT1, RPP25, TSPAN16, SCN10A, DNAH9, SCEL, PRICKLE2, BIRC6, CYP2S1, CNTN6, USP50, RXFP4, LONRF2, GABBR1, CDC14B, OR51I1, LYST, DRC7, ZNF354A, TMEM127, HMMR, KCNH4, EMB, FCRL1, PPBP, SOS2, ALK, GZMM, RPS6KA5, GALT, ADCY6, CCPG1, STAU2, CELF2, KCNT2, CATSPERD, THSD4, NARS2, GUCY1A2, ZNF584, TDRD1, G6PC3, CCDC59, FLRT1, VWA3A, KRT6A, MVB12A, GMNC, ZNF7, ALOX5, BTAF1, IL17RA, DYNC1LI1, GLDC, PCCA, ACSL5, PRELID2, CHST5, MEIOB, KCTD10, ZNF423, CFAP54, RPS11, TKT, EHF, ATAD3C, ABCB11, OR6C1, CCDC47, ADAM8, FUT4, ACE, BAIAP2L2, RAB6B, EYA2, MON1A, NBEAL1, KLK1, VANGL2, PLEKHG2, TYROBP, CLIC3, SZT2, COLEC10, FAM174A, FPGS, RIPOR3, ANO1, CHD7, MED23, HSPA13, MMP3, PDE8A, GSR, DUOXA1, BDP1, HSD11B1L, SLC38A10, CHD8, DIDO1, PDE4D, MGAM, MAPK15, DHX15, TDRD6, TRIM25, ITPR2, LGR6, AKR1C4, ALS2CL, HOXD4, SMG7, KHDC4, TBCK, KMT2A, MAD1L1, SDK1, SLC38A2, NUP43, MCM10, RGMB, GCHFR, IFT140, EIF5, UPF3B, EEF1AKMT2, COG2, MLXIP, CYLC2, MIOX, RB1CC1, ZFYVE9, POU2F2, MYO18B, OR4B1, F8, CIDEC, PHYHD1, DNAH1, CREG2, ADA, OSGIN2, ITIH1, VPS13C, STXBP2, WDR88, EOMES, RRAGB, CD1E, UTP6, SMARCD3, NOP58, TEX30, CES2, RAC2, RIMS2, MEIOC, PROSER1, SACS, RS1, SLC6A4, ABL1, CYP7B1, IKZF1, TMEM94, LIPT1, OSTF1, PTPRN2, DRAXIN, GABRG2, GJA8, RCSD1, FXR1, APOOL, MRPS17, AIFM1, GAD1, NCKAP1, SLC22A11, TOLLIP, PCSK7, LY96, TNIK, SFR1, SAMD12, SCN8A, PRKCA, SLC6A16, HNRNPA1, CAPN1, CTR9, TNN, LRPPRC, CYB561A3, TTC9B, USP39, TGM6, LRRK2, CTNND2, KHDRBS2, DRC3, PARK7, FLNB, CLIP1, CNTN3, PLCB1, NUP188, TFF3, DGKI, MED13, VPS13D, EPRS1, VSIG8, ETF1, NDUFA11, CLIC6, CNGB3, ZNF804A, GAS2, CPNE9, SNAP29, ERGIC1, PCDHB8, MYF6, OR6K2, FGGY, ENO3, GATA2, UCMA, MAF1, TBCD, OSBPL1A, SFI1, AICDA, AKAP6, FAT1, NTPCR, PAH, PPID, FLNC, CNTN1, ANKAR, SERPINI1, ZXDA, PRKDC, IL13, LRRC7, EXOSC10, PAQR6, CEP295, CCDC85A, RAD23B, ZNF644, UPRT, CCL13, MMP8, INO80C, CLDN19, MRPL2, TCF7L2, HACL1, REPS2, UROC1, MLF2, SHISA4, MTMR8, CNTN2, ATAD5, TGFBI, NR2C2, ISG20, PEX1, EIF2AK4, CEMIP2, TFRC, ASF1B, PYROXD1, GAS2L3, DPYSL4, HEG1, NEXN, GCKR, LASP1, DAPK1, SERPINB8, AKAP1, PYGM, ZKSCAN3, RNF151, SCML4, CLCN7, ATP13A3, NCKAP1L, KCNN1, ATP8A1, FAM193A, TBC1D16, RDX, MYO9B, PLPPR1, HMGN5, SDE2, IQGAP1, NAA16, NSD3, IARS1, KLF10, ANO9, GBP4, GALNT17, NOC3L, ADGRG2, SMAD9, WDSUB1, EGFR, FDX1, ZNF365, CAMKV, PLA2G3, MTMR10, TSC22D1, SURF6, DDX1, CLSTN2, MUC12, ERCC8, FBXL17, TOP2B, CA9, ZCWPW1, AKT3, RELN, BRPF3, KIRREL2, RPL3, CYP2D7, GREB1, SLC17A8, TIMM50, SPTB, KHSRP, LAMA1, VPS8, TIAM2, CAMK2B, GPLD1, ABI3BP, KLHL28, DUS1L, MTHFD2, ECM1, TMEM235, CAPRIN2, HMBOX1, IAH1, ALDH1L2, FGFR4, DNAJC15, CCDC141, AFF3, MYCT1, ABCF3, CADM2, PKNOX2, RAPGEF4, C6orf118, CCDC149, DLX6, SKIC3, UQCC4, PABPC4, KCNH2, DDR2, GABRG1, PPP2R2D, PIAS1, WASHC4, ZNF43, STPG3, TBC1D17, LLGL1, ANO7, EXOC8, CREB5, TMEM62, COL21A1, DIP2C, SMURF2, TTC7B, TRPS1, STX8, LIN28B, MGA, CLCNKB, LPIN3, RBMS3, URM1, TNS3, NEK11, SLC36A3, POC5, OR5C1, TOGARAM1, SLC18A1, TAF1, COL22A1, CPLANE1, SRSF6, TDRKH, DSCAML1, PLBD1, IL13RA1, TBCEL, MRPS22, SPAG17, OR6V1, PECAM1, PITPNM1, CACNA1D, UBN1, MAPRE2, KLHL18, G3BP1, C5orf22, JPH2, SNED1, SYT10, PARP2, LYLDT1, RAPH1, FBN1, ZNF518A, DCAF5, CCDC88B, LRRC4, PCDH12, IPO11, VILL, HOXD1, TIGD6, TULP3, RNF130, SFSWAP, GABRA2, CHRM4, CYTH2, TTC17, THOC2, OSBPL7, SMCHD1, CNTNAP2, DSG3, IFNG, STX5, ACTA1, VNN2, BLM, PAPPA2, CNOT7, SMAD1, IGDCC4, SLC7A10, RABEPK, BPTF, PTPRU, F2, SYNJ1, RMND5B, MED19, WDR17, TBC1D8, DRAM1, TBC1D22A, CTCF, SYNE1, SNX30, NAALADL2, ITGAX, KIF21A, SELE, UEVLD, AK9, POMGNT1, LIMCH1, MCM4, MED14, ATRNL1, RADIL, DCST1, FUZ, RDH10, MRTFB, ACTN2, ANO5, EPAS1, SLC26A7, FUT2, TMEM59, ZNF607, DUSP6, JUN, NIPAL4, PLPP2, OR5D13, NF1, ERICH3, ZBTB49, CD226, PSD3, RAD21, KIF21B, DNAJC1, HAND1, UNKL, SOX10, PARP14, DSCAM, TBC1D10B, KIF9, PELP1, SIM2, OPLAH, NEU1, CRYBG3, ZNF577, TULP2, CLTC, PLXNA1, REEP2, ATF7IP, VIP, STK38, PPFIBP1, ADGRV1, MMP9, HIBCH, CACFD1, CTNNA2, ESYT1, NUP160, MEN1, FNDC5, SVIL, SRRT, PPP2CA, ACVRL1, CCDC163, CD47, EPC1, ABCC11, CNOT12, ADAM17, ALMS1, RTKN2, CXCR4, OR2V2, MYOZ1, RAPGEF2, MYOF, CYP7A1, MAPKBP1, IYD, ADAMTS3, EGR2, NOL4, MAEA, TSKS, NDC80, RTN1, PPAT, GSDMD, ADAMTS4, HTR3C, SRPRB, PRDM15, A2ML1, SURF4, ANTXRL, PNLIPRP3, ITPRID1, NELL1, CAMK2G, BBX, RSPH14, ETS1, ARHGEF18, TRIM59, ADGRA3, MERTK, ANK3, RHOT1, MUC6, NEK4, HAL, THBS1, PTGER3, GRHL1, RET, BLZF1, AOX1, BBS5, PTGES2, CISH, KRTAP19-7, AMER2, RPUSD3, IZUMO1R, SLC25A22, KIF1B, HEXD, RBM42, CFAP74, CHIC1, FANCE, DOK4, STAB1, SQOR, CHL1, PCYOX1L, NF2, TDRD10, OSM, ACTG2, FGD5, NEDD1, SLCO1A2, GTF2A1, ZNF273, PTCD3, CAPN3, NPHS1, B3GAT1, MTA1, NOL6, AJUBA, PLXNB2, KCTD8, PAWR, NCKAP5L, IFI35, CCDC68, CCN6, KIF1A, TFPI, PRDM14, WDR64, CCNB1IP1, TRIM68, ESPL1, ZZEF1, ALDH1L1, TMEM151A, PRC1, CELSR2, IKZF2, CHAT, C16orf86, SLC30A1, CIMIP2A, FGR, HDDC2, ZNF679, SNX9, UGDH, SERPINF1, YIPF1, DYNC2H1, KDM4B, BTF3, OBSCN, ZMYND8, ALPL, CD1A, ACVR2B, CDH2, GIMAP6, RNF126, LTBP4, NAV3, SACK1C, FGD6, GRIN2A, ATP6V1D, DOCK6, SLIT3, SEZ6, PSMA2, AGRN, HBEGF, PDE4A, RNASEH2A, HGD, TRAF5, RIPOR1, TMEM101, KLK3, IL20RB, TLR5, VPS50, SPEF1, CDH8, EXTL2, PMEL, TEX47, LPL, CCDC158, LZTR1, MYL10, ITIH3, HMCN1, TPP1, ADIG, LRRC42, UBE3A, APLP1, ANXA2R, KIF15, RYR2, SACK1B, STRC, SULT2A1, PHF21A, SLC30A6, CTDP1, AKIRIN1, CCNT1, SFXN5, STEAP1B, CATSPER3, MUSK, CTSA, NCOR2, SH3PXD2A, SHPRH, HAP1, PLXNA3, ZAP70, ITGAD, GPI, SNX29, PSEN2, PTPRC, SLC8A1, CLUL1, COQ8A, B3GNT6, KCNH6, JMJD4, TANGO6, PTPRE, AMBP, ARHGAP11A, CHKA, PLEKHA6, SUGP2, SIRT5, C1orf87, AHNAK, RERGL, ARPP21, SHH, BBOF1, NRDC, CACNA1A, MYO10, SS18L1, GUCA2A, CAMKK1, ARHGAP44, SORCS3, DNAI3, LIN7B, XIRP2, APOA4, VMO1, FBXO44, INPP5F, PLPPR4, SOCS1, CFAP43, ERVMER34-1, MYO18A, NIBAN2, UCHL5, SHROOM3, LAMC2, NOTCH3, OR5H2, LGMN, POR, MBNL1, RAB37, MMD, STK16, SLC6A1, CNOT4, CDC73, PDE4B, SLC12A1, SLC25A41, SP140, PNISR, ATP4A, PRRT3, XPO6, PTK2B, ZNF568, EMSY, PGLYRP3, INHBE, WDR19, S100PBP, IL32, PTX3, TCN1, ADAM33, SLC22A14, PEX3, SC5D, ZFP41, PGD, CKAP5, SEMA3E, PTK2, MAP3K13, NR4A1, MLIP, CWC22, POLQ, HAO2, ASGR2, PTP4A2, SNTB2, PDGFC, CHD5, PRMT9, CSNK1G3, PAPPA, ENPP1, UNC5D, TICAM1, ZNF165, SIGLEC5, NDUFA8, SLC7A1, MUC16, SNTG1, COL16A1, SF1, UBASH3A, MYBPC3, SORCS1, QDPR, FAM222A, SYCE1, PDIA5, ADAM32, OR51E1, EPS8L2, PPL, DAPK3, CXCL5, NTRK3, OR1C1, TAF3, DSP, IQSEC2, COL13A1, NAT14, CCDC152, CYTH3, WDR27, UBE4B, TCHP, IFNL3, ZNF175, RYR3, RASGRF1, FREM2, ADGRL2, C17orf78, MAPK6, SPOPL, MAP3K3, TOM1, PRIM2, CDV3, HHIP, GSDME, HCRTR2, TLK2, GULP1, DNAH14, MAN1A1, BMAL1, GRM1, ENDOU, USH2A, POPDC2, PACRGL, PSKH1, SLC5A12, OR5AR1, GRM8, TMEM205, TMEM202, PAK6, RNF24, OTUD6B, UFM1, PTGR2, YWHAB, FAM221B, CDH23, CLDN17, MXRA8, ARHGAP28, CARMIL2, CPXM2, ARL15, MYO15B, IL2RG, GRIN3B, RABGGTB, IL40, SETD1A, TMEM67, LAMTOR2, SETDB1, ENOX1, ITGB1, ANKFN1, PLA2G4D, GNB3, DLL4, FLT1, LRRN3, PRDM10, KDM4A, GPR158, NXN, OR5T3, PASK, TIAM1, PALLD, POLR3E, PIEZO2, OPA3, ZDHHC15, DENND5B, TMEM147, CCDC88C, DISP3, RND1, GPN3, MANEAL, CLRN3, DMTN, MOV10, EHBP1, DISP2, LMOD1, INTS1, COL9A3, NSMAF, CYP27B1, CASP14, UQCRC1, OR4D5, TRPM5, CTNNA3, ABCA5, RNF207, CACNG2, SPOCK3, OLFML2A, NEB, TAC1, ARL5C, YTHDC2, ADCY9, ADGRL3, ZC3H12A, SCGB2A2, KY, PLCZ1, MRNIP, IFT38, HNRNPA2B1, SRGAP3, MAN2C1, EXD2, AP1B1, POMT1, TSHZ2, RPA3, IL15RA, CPAMD8, EVC2, GRAMD1B, RPS7, AKAP12, RAVER2, YTHDC1, GZMB, MYCBP2, ADAMTS20, ZC3H12D, HCN1, RNF144A, HARS1, ATP7B, STING1, DNAAF9, GTF3C1, SLC2A13, FGFRL1, EXOC3, KIFAP3, MST1R, LRBA, API5, NINL, MDC1, ADCY2, ABCA13, MRC2, TTC24, WNT9B, LIX1, LRP1B, CFAP44, BCL7C, LRP1, TRPM8, PCDHB6, CPS1, C1RL, ACSL4, RBSN, JAML, MPV17L2, TFDP2, EZH2, KITLG, HSCB, PCDH1, SI, SEC11C, POLA2, TRIO, GPR78, POU6F1, CACNA1H, ULK2, FMNL1, TPO, HPSE, KLK10, NELL2, DDX4, SLC9A6, FAABTP, RGS5, POM121L2, MAP1LC3A, SLC14A1, NT5C2, PPFIA3, MAGT1, PAK4, SETD1B, FANCM, APBA2, MACC1, RIOK1, CNFN, PRRC2A, PCDHB1, AFF4, CDK5, NBN, ROBO4, ZNF543, KIF16B, MTR, TRAK2, LAMA3, GOSR1, C11orf65, DNAJC4, PGAM5, LTV1, CSRP1, ABCC5, KIF3C, BICD2, EML6, ZSCAN2, CNST, VAV1, SPP1, PDSS1, GRIN3A, CEP78, RRM1, CPT1A, ADAMTS19, CCER1, ADGB, C16orf54, ZNF839, PIP4K2C, TLR1, CDCP1, MYO9A, AMPD2, CASC3, CDIN1, KANK1, UTP20, MPV17, MAU2, SREBF1, RRP15, KRTAP15-1, CAPN14, TMF1, MYO16, GRM7, ZNF429, ZPR1, B4GALT1, SOAT2, NUP54, DPH2, MAP2, GBE1, GGCX, BLTP2, ATP8B2, TMEM184A, KRTCAP2, NUDT21, SAMHD1, NTRK1, PCDHGA7, SCAP, RIC8B, TEF, FLACC1, DHX30, ENGASE, VPS53, OVCH1, CFAP69, KCNH3, PADI2, LTBP2, HTR2C, TNK2, RTKN, RASSF7, SOX6, COL4A2, NSUN6, USP16, IL19, PROS1, HHLA1, LAMA5, DKC1, PIK3C2A, FOXJ3, GHITM, NUCB1, GAL3ST3, GFPT1, DCP1B, MFSD11, SPATA31C1, SLC25A33, SNRNP27, ARHGAP27, SFTPC, HOMER2, SYCP2, CDK18, UBQLN3, WASHC3, HORMAD1, TLE5, CREBZF, PCDHAC1, CDC42BPA, SESN2, MYO5A, CMIP, CSTF2, SUSD4, FOLH1, SP140L, SH2D3A, DHX33, ZFYVE21, FER1L5, PPP1R21, SALL3, EMCN, EIF4G2, SLC12A3, ZNF215, DUOX2, ARHGAP32, AZU1, MTM1, COL5A1, HECTD4, SLFN11, DHX58, PANX1, NEMF, COPS2, ICE1, MBP, CMTR1, WDR35, IPO4, TBC1D14, MESD, ZNF618, FRMPD2, PZP, MYO1D, CER1, SNRNP200, G2E3, TMEM38A, PUF60, MACROD2, ITIH2, HPS4, CDH16, TMEM132D, TRPA1, BCL11B, PKHD1, PES1, ASPM, ADCK5, LTA4H, POP4, ATP2A1, LCN9, ITFG1, SERPINB4, GREB1L, MLH1, GPR6, TOGARAM2, MROH9, ATAD3B, MACF1, FRMPD1, BMP1, ITGB2, CILP, SHROOM1, ANKLE1, SIAH2, ARAP3, GIPC1, IRF3, GLI1, RCC1, MAP2K6, ST8SIA3, DGKA, ITGB4, MTNR1A, MEGF6, SEL1L, KIRREL1, AP4M1, NCK2, PDS5A, ARFGEF3, ADCY8, PRLHR, LOXL4, LARGE1, KCNMA1, L2HGDH, STAG1, TET3, RECQL, TFF2, CD33, TUBGCP4, STK10, FDFT1, RABGAP1L, TNS2, DCP1A, SOX5, PPP1CB, TRIM24, CTTNBP2, ZNF256, SORBS1, OR8K3, PHLDB2, VPS9D1, PICK1, PARP1, CLIP2, POU3F2, UBR4, CHST3, CORO6, CLIC1, ABCA9, RBM18, COA1, CAD, GBA3, GMIP, ATG3, CPNE2, RPS14, ZSWIM8, CHERP, CCDC154, NRP1, MLYCD, UNC80, OPRK1, MCMBP, CRIM1, SCUBE2, IKBIP, STX3, MYH7, RNF17, DNAH5, CHD9, FOS, MYBL1, NACA, PLCXD2, CNGB1, GRID2, TMPRSS15, ARFGAP2, PAICS, SLC22A3, TXN, HAND2, FAM114A1, COL27A1, TMEM26, ZNF22, L3MBTL1, TNFRSF8, MOGAT3, TASP1, CFAP52, PTPRF, DDR1, COPA, TRPM6, KIAA0753, ZBTB41, TRIM23, CSMD1, STARD4, DMXL1, RASL10A, FTO, MRPS15, GNPTG, MTFMT, DNAJB8, TJP1, TEAD2, SLFN13, HGF, PLCG1, CHAF1B, PADI3, PHIP, PTGFRN, BAIAP3, HGFAC, SLC12A2, KRTAP26-1, URB1, PTPRS, AHR, WDR97, CDH10, PLCH1, CSMD3, MMRN1, ITSN1, PIEZO1, RSBN1L, DIMT1, GTPBP3, KLHL26, BRINP3, IL18R1, MGST1, SVOPL, E2F8, WNT16, ANO3, PTDSS1, RGP1, HLF, ZNF461, AACS, PRKAR1A, GFI1, RALGDS, TSBP1, NBAS, GCG, CARD9, GORASP1, BCR, ITGA2, MVK, CATSPERB, PI4KA, DIPK2B, SNTN, FSIP2, DCBLD2, CRIP3, CD40LG, NUP210L, PPP2R2C, PHACTR3, ANKRD26, PPP4R3B, MCOLN3, FCHO2, CNNM4, DOCK10, PLCD4, GATA6, EGFL7, PEX10, RAD50, GOLT1B, MTA2, PWWP2A, IL27RA, ZNF155, RILP, MUC5B, DDX47, HUNK, SLC6A12, APOC3, NOD2, INTS10, STAB2, NRG1, MAP3K6, ATXN7L3B, CACNA2D1, ALPK3, DPYD, MEPCE, DUSP15, TRIM56, IGF2R, FBXO43, LRRC3C, SEC22A, MAP3K11, NOLC1, SYN1, EMX2, CD74, POU6F2, MAP1A, MYO1E, ZNF257, HAUS8, TSC22D4, PHYHIP, ZNF33B, LCN8, MAGEF1, CARS1, NUMA1, BCAR1, MAP4, UFC1, UBE2U, GRIPAP1, DSG2, GPN1, LGR4, SLC39A5, RASSF8, CYP2J2, VPS13B, RASSF2, EIF2AK3, RPAP1, STPG1, CPOX, CNTLN, CORO1B, ITGB8, LRRC36, UNC13A, ZBED4, CRYZL1, RPL3L, PPP2R2B, TTC3, LCN1, AP1M1, PFKM, MCTS1, TEC, SPPL2B, NAPG, WARS2, MLLT10, SPAG9, NRL, CREBBP, SCP2, NDST2, UBR5, KLHDC4, KRT80, GPD1L, FES, ZDHHC14, RARRES2, NLK, ASIC1, ADGRE1, TOP6BL, HFM1, PDZRN4, SIL1, QRICH2, TMEM222, DGKB, DDX39A, KCTD17, PABPC4L, ABHD15, NFE2, FBXO24, METTL9, LAMA2, NECTIN3, ALOX15, LAMTOR4, DCLK1, LARP6, SERPINB12, ASL, MIIP, RMND5A, GATAD2B, NRBP2, CFAP251, EID3, KRT72, EIF3A, TMEM212, DOK3, CHRNA4, STX16, ISL1, ZNF214, PLAC8L1, SECISBP2L, TNKS2, STMN2, CFAP161, PLD1, SEMA6B, GHR, POU2AF2, SUPT6H, MDGA2, FHL5, GON4L, ABCG4, ZNF76, ATP2B1, FOXO1, ATG16L2, CSMD2, BRWD3, LTBP3, PDE6A, C5AR1, SLC22A10, ZC3H7A, IPO5, SRPRA, CDC42BPB, RASGEF1B, FNBP4, HDAC9, GPS1, TIGD7, KCP, NPHP3, DAPK2, TAX1BP1, PLSCR5, SHBG, PKP1, ZNF589, INKA1, OIT3, SLC45A3, EML4, RAB3IP, ATP5PO, LRP4, ITGA4, USP30, PDZD8, LPCAT2, C1S, ITPKB, CFAP53, XPNPEP1, FLNA, P2RY4, PIK3AP1, MNAT1, NFKBIZ, TRPM3, DZANK1, CNOT9, NSD2, CD86, TJP3, ZNF8, ITGAL, PLEC, DNAH6, BUB1, FAAP20, PKN3, AP2A2, SLC35D2, C1QTNF12, HNRNPA0, GOLM1, GNG11, RAPGEF5, IFFO1, OR13C5, ARMC2, TSLP, CENPF, GPR156, GNAO1, SCAMP4, ACSM2A, DZIP3, GIT2, TRRAP, RAB36, EBF3, CLYBL, ADGRA2, MS4A4A, CCDC110, DPYSL3, MAG, AGBL1, SLC6A9, ESPN, INPP5B, NPRL3, AKAP9, FHIP1B, SLC26A5, PROX1, TRIM41, SLC61A1, PUS7, ACOX2, RAP1GDS1, ITGA2B, MSL2, PGA5, MYO1F, GPR183, PARP4, TOMM70, TOP3B, BOC, ETV7, PANX2, PARN, DGKH, ESRRA, MMEL1, ABHD10, ASCC3, ODF2L, SPTBN4, MSR1, TRPM1, KALRN, STK25, OR4K13, ALKBH6, YTHDF3, ADGRD2, GOLGA3, TRAF4, TOP2A, SH3RF2, NUP35, HS6ST1, CD79A, HMGCLL1, EYS, PDE9A, VPS26C, KDR, FTCDNL1, FABP9, UTRN, MAP3K7CL, SPATA12, SLC35G2, TMC6, RNF135, SLC8B1, PITX3, CA4, SKOR2, RYR1, TBX5, SH2D2A, COL2A1, NUFIP1, AGGF1, DCPS, NOTCH4, MYH15, STS, GPT2, SMG8, NDUFB1, LLGL2, SPTBN5, CEP20, SSBP3, AGTPBP1, TCTN2, CLEC16A, EFEMP2, RIPK2, MAN2A1, SMIM7, TECRL, RAB17, IFNA8, CD1C, EPHA4, CPT1C, RP1, URGCP, RHOBTB3, PDILT, LTB4R, CTDNEP1, NGLY1, PTGIS, ERICH5, NFXL1, ZBTB20, TRAPPC14, ZFPM2, VIPR2, MPZL2, CDK11B, XPO7, WDR7, RASSF9, KCNQ1, SNTG2, EPB41L1, SAP30BP, ZNF581, ITGB7, MAP3K5, PPEF1, CD19, P2RY2, BTBD16, TUBA8, ZCCHC24, EIF4A2, PPP2R5E, BHMT2, ATG9B, ADAMTS17, BIN2, RSPH6A, NOL12, NAB1, SAXO6, CNTRL, GP2, MRPS30, SAXO4, MYLIP, MPIG6B, AIFM3, USP34, DZIP1, STAT5A, ZMYM1, DIP2A, SPATA6L, ETAA1, HAUS5, NLRC4, ZBTB25, QTMAN, DNAJB12, MAP7D2, RBP1, DUXA, OPRM1, PSAP, DNAH17, NUBP1, SEL1L2, SCAPER, SULF2, ORC6, TTLL11, CCDC150, SNX24, SPATC1, SIGLEC1, PLXNA4, KCNH1, SCARF1, CLPTM1, CCAR2, EP400, SLC22A9, CACNA1C, CPSF1, MTG2, UBA7, CERK, SH3GL2, SGTB, DDX39B, FIGNL1, SUDS3, PFAS, COL17A1, CSTF1, PCNX4, ICAM2, ACSBG1, ADGRF5, ZNF251, STK31, HCFC1, MYO1A, C22orf31, GATAD2A, MTDH, RIN1, ARID4B, THEMIS2, TMC8, PLA2G6, COG6, TAS2R10, GUCY2C, RAP1GAP2, CHPT1, EBNA1BP2, P4HA3, AVL9, SCN7A, ST8SIA2, GYS2, DMXL2, CACNB2, LYVE1, UGGT1, SNRPD2, PDE10A, RNF115, TRIM32, FRAS1, BPIFB1, SERINC5, APOD, SH2D3C, H1-8, MUC19, ARHGAP42, PPARG, EPB41L3, IGHMBP2, KRI1, HSPA4, PRSS56, PITRM1, C7orf57, AARS1, PITPNM2, IGSF11, COP1, BATF2, CPA2, COL7A1, TP73, DYSF, P2RX1, CCDC27, DTX1, MFN1, ACOT4, TTN, NSUN7, ATG12, GEMIN5, CACNB3, FBXW10, ELOVL1, SNX7, CTNNAL1, PRRC1, ADGRL1, SYNRG, WDR75, FAM193B, TBC1D32, FBLN5, BCAS3, PDE11A, ZNF608, PLEKHG5, ZNF24, MOSPD2, CC2D2A, ACCS, ASPSCR1, LRP3, ARHGAP39, FUS, OPCML, B4GALNT1, LMO3, LRRC1, STARD9, EFHD1, OGG1, CYB5D2, LRP2, PRDM4, UBE2D1, PRDM11, LOXHD1, GARRE1, ARHGAP31, LYZL6, RUVBL1, SEMA5A, STRA8, CIAO3, TESMIN, DMKN, HELZ, PPP2R5B, MCOLN2, KL, WBP2, MAP1S, CECR2, PATL1, OR6N1, EYA1, COL9A1, PPFIA1, ZP4, NCOA3, LBX2, SPMIP4, CUX1, SDCCAG8, PCYOX1, SNORC, GTF2F1, PDIA6, SLC6A6, TNFAIP8, FBXW4, PKLR, GNL2, ODAD4, PLOD2, ATRIP, DCST2, RABGAP1, ODF1, PRR11, WHAMM, DNMT3A, GTF3C4, RABL2A, ZBTB21, PPTC7, ALAD, PLA2G4A, FKBP14, MUC20, SLC7A11, H6PD, SUN1, PTX4, BMS1, RIMBP2, MSN, ZFYVE28, MMP19, SPTBN2, FGF12, CAMSAP1, TENT5C, CYTIP, PPP1CA, ENAH, CD69, WDR20, DCUN1D1, SLC5A10, TRIM47, CEP290, RANBP9, NUP210, KATNB1, DPYS, OR56A4, AHCYL1, ALS2, XPNPEP2, EVI5L, EPB42, GRIN2C, SPAG4, KIF12, DCC, WWP2, CASS4, COL4A1, HYDIN, GINS1, TCHH, CDK11A, KRABD2, BAZ2B, DMRTA2, TGFBR3, MPDZ, CPA5, WNT2B, ATP13A4, NLRC5, ATG2A, HDAC3, PIWIL2, SP100, RNF32, ADGRG1, CALCRL, APP, PDE2A, ALDH1B1, RHOB, HIVEP2, CDT1, P2RX5, MMRN2, GAP43, RALGPS1, CAPN8, MTUS2, POLA1, PCYT2, SLC12A9, WDFY3, SUCLG2, PCNT, MSH4, CTBP1, ZNF143, ACP1, C9orf72, LETMD1, TSLIG3A, TYMP, MPP7, OR10J5, SPIC, CHM, CHRNB2, PPP1R26, SH3PXD2B, ROS1, INTS8, IGF2BP3, GRM5, KPNA5, GCSAML, PPP3CC, ADAM28, NELFE, CELSR3, WDR90, DNAJC24, PRRT4, ZNF750, ANKRD44, CIMAP3, MICAL1, FCHSD2, DPEP3, FERRY3, KLHL7, BATF3, GRIA4, B3GALT2, CSF1R, ADCY4, MUC17, EBF4, ANKH, ZFAT, HSPA12B, PCSK5, DMD, HKDC1, USP18, DSC1, CGGBP1, SEC14L2, STON2, HR, SLC23A3, DTNA, NOB1, ANKRD13C, MORC1, SEMA3B, FOXP2, AASS, CUL1, SUGCT, ADGRL4, CYP4F3, CSNK1G1, OR8K5, EIF3K, ZKSCAN2, FCGBP, FAM117B, COPB1, SPNS2, ZBBX, SMARCA2, MOSMO, MPP3, CCDC190, ROBO2, TUBGCP6, EPHA7, CCNO, IDO2, DENND1B, ZNF875, LEKR1, FBN3, NELFCD, KCNQ5, FARP2, HCLS1, TDP1, MPG, DPF1, MS4A3, TRIM3, ENOSF1, BAHCC1, AEBP1, ECD, YJU2B, ZNF541, TAS1R3, MAGEB18, ALDOC, PRCC, C9orf153, ULK1, CCDC57, TRIM73, CD300C, RPL26, TMEM232, WDR11, SLC27A3, ABCC8, NPLOC4, NPNT, COL23A1, ECE2, TLN2, NLRX1, OSBP2, RIMS1, TMTC3, KCNH5, NOL10, RANBP10, ALDH18A1, SLC44A1, BHLHE22, EPG5, PDLIM5, NR2C2AP, NPAS2, ADGRA1, CCDC137, ACACB, SLC38A3, HTR4, ABCA1, CPNE3, HERC2, RARG, MYBPC1, LDLR, SLC25A35, CRHR2, C5, PDE3A, STAU1, SLC30A3, UAP1L1, TSEN15, PAX2, PCDH15, COL25A1, EIF2B3, CAPN15, FAM151A, ARHGEF38, ATXN2, DMBT1, AIPL1, MECOM, SAFB, INHBA, FRMD4B, PTPRM, TNNI3, SPDYA, SRCIN1, ZNF613, TG, PIK3CB, IQGAP3, SKA3, CNGA3, ADAMTS1, PTPRZ1, HAS2, CACNA1E, APBB1, ENPP2, RETREG2, PLXNC1, PLAGL2, NDRG2, NCAPG, E4F1, SORL1, ZKSCAN4, LSR, PGGT1B, ROBO1, HSPH1, UHMK1, GRB10, SYTL3, SH3D19, PCNX1, EFHC1, KMT2C, MFAP1, RASIP1, STAT5B, MAP2K1, MED12L, WNK1, USP35, OR5D18, C9orf50, PCM1, BICRA, ZAN, TCERG1, DPYSL2, MYPN, MYF5, UHRF1, TNFAIP3, METTL2A, KCNQ3, ERLIN2, PKD1L2, SLU7, SH2D4B, ATP9A, MRPL39, KLRG2, ARHGEF4, POFUT2, IQCF1, SSH2, COG5, DHTKD1

Column: oncotarget-09-10510-s010.xlsx-Supplementary_Table_S15-Unnamed_2
Caption: 47 expressed genes were found to be overexpressed in these cells (Figure 2C and **Supplementary Table 9**)
Genes (45): OPHN1, TAF9B, YIPF6, NAP1L3, PIN4, NEXMIF, UPRT, DLG3, NAP1L2, MAGT1, PHKA1, AR, RPS4X, MAGEE1, SH3BGRL, ATP7A, PGK1, RPS6KA6, ZDHHC15, PBDC1, PJA1, ABCB7, OGT, ZNF711, TAF1, CHM, ERCC6L, RLIM, COX7B, DIAPH2, SNX12, ATRX, NALF2, PDZD11, HMGN5, MSN, ZC4H2, KIF4A, HDAC8, NONO, LAS1L, CHIC1, APOOL, MED12, IGBP1
